Paper: PMC7907026
Gene lists read by software from the paper's tables and supplementary files (Rummagene). Names were converted to human gene symbols, whatever the organism studied; row order is not kept.

Column: 262_2020_Article_2717.nxml--Immune_checkpoints
Caption: immune responses and regulate the inflammation, toleration, and homeostasis by employing varied processes (Fig. **2**)  Key inhibitory immune checkpoints and their functions in the regulation of cancer metastasisPD-1B7‐H3CTLA-4Tim-3CD73CD47PI3KγBTLALAG-3A2ARTIGIT
Genes (6): BTLA, CD47, CTLA4, HAVCR2, NT5E, TIGIT
